Paper: PMC5766643
Source: Rummagene, which extracts columns of genes from supplementary tables. Genes are given as human symbols even where the study used another organism, and not in the table's order.

Column: Table3.DOCX-0-Unnamed_0
Caption: IGOF tests resulted from the interaction effect between the two genes on ASD. Table **S3**  Genetic variants and their minor allele frequencies in the 10 most significant gene pairs from the ASD analysis  Click here for additional data file
Genes (14): ATP5F1B, ATP6V0A1, ATP6V0B, ATP6V1E2, CACUL1, CDC34, INSR, KDM1A, NDUFA13, NDUFAB1, NDUFV2, NDUFV3, UQCRC2, ZNF217
